Paper: PMC11620013
Gene lists read by software from the paper's tables and supplementary files (Rummagene). Names were converted to human gene symbols, whatever the organism studied; row order is not kept.

Column: iovs-65-14-9.nxml-Table_1-Gene
Genes (5): NYX, GPR179, CACNA1F, TRPM1, GRM6
